Paper: PMC8559961
Source: Rummagene, which extracts columns of genes from supplementary tables. Genes are given as human symbols even where the study used another organism, and not in the table's order.

Column: pntd.0009871.s001.docx-0-Library
Caption: The RNA-seq libraries generated a total of 428,778,534 reads (**S1 Table**)  Summary of RNA-seq metrics from the Aedes aegypti transcriptomes.(DOCX)  Click here for additional data file
Genes (10): CCR1, CCR2, CCR3, CCR4, ROCK1, ROCK2, SP1, SP2, SP3, SP4
